Paper: PMC3950697
Source: Rummagene, which extracts columns of genes from supplementary tables. Genes are given as human symbols even where the study used another organism, and not in the table's order.

Column: supp_gkt1300_nar-00631-n-2013-File004.xls-S5-36_candidates-gene_hugo
Caption: Supplementary Data
Genes (9): DGKH, FOXN3, MED21, GPATCH2L, CELF1, TOB1, UBE2D3, FBXL5, SCAF11
